Paper: PMC10180618 (part 1 of 2)
Source: Rummagene, which extracts columns of genes from supplementary tables. Genes are given as human symbols even where the study used another organism, and not in the table's order.

Column: 41598_2023_34847_MOESM1_ESM.xlsx-Brazil_TB-genes
Caption: against site-specific HC participants. The raw data on DEGs are shown in Supplementary File **S1**  Supplementary Information 1
Genes (1225): A1CF A2M ABCA12 ABCA2 ABHD16A ACACB ACADL ACKR5 ACOT2 ACOT9 ACP5 ACSL6 ACTN3 ACVRL1 ADAMTS15 ADAMTS19 ADAMTS20 ADAMTS7 ADCY4 ADCY8 ADGRF5 ADGRG1 ADGRG4 ADGRG7 ADGRV1 ADH4 ADM ADRA1B AFDN AFM AGPAT2 AGXT AK3 AKR1A1 AKR1C2 ALAS2 ALDH1A3 ALPK1 ALPK2 ALX3 AMDHD2 AMELX AMOTL2 ANGPTL1 ANGPTL7 ANKRD22 ANKRD34B ANKRD35 ANTXR1 ANXA3 ANXA9 AOC1 AP4M1 APAF1 APBA2 APC2 APOA4 APOBEC3A_B APOBEC3B APP AQP12B ARFGAP1 ARHGAP11A ARHGAP39 ARHGEF26 ARHGEF38 ARHGEF9 ARID4A ARL4A ARMCX2 ARX ASCL1 ASIC1 ASIC2 ASPNAT ASTN1 ATE1 ATG16L1 ATG9A ATG9B ATOX1 ATP1A2 ATP4A ATP4B ATP6V1C2 ATP6V1G2 ATRNL1 ATXN2L AVPR1B AZU1 B3GAT2 BAG6 BATF2 BCL2L11 BCL6 BEST4 BHLHA9 BHLHE22 BHLHE23 BICDL2 BIN2 BIRC7 BMP8A BNIPL BOD1L2 BOLL BPI BRAF BRF1 BRPF3 BRSK2 BTBD16 BTBD17 BTBD6 BTN2A2 C10orf95 C11orf42 C11orf71 C11orf87 C16orf78 C17orf78 C19orf47 C19orf53 C19orf85 C1QA C1QTNF8 C2CD4D C4A C4B C4B_2 C4orf51 C4orf54 C6orf62 C7orf57 C9orf72 CA14 CA7 CABP7 CACHD1 CACNA1A CACNA1B CACNA1F CAMK2G CAMK2N2 CAMP CAPN13 CARD14 CARD16 CASKIN1 CASP7 CAV1 CBLN1 CBX6 CCDC14 CCDC166 CCDC174 CCDC188 CCDC88A CCDC93 CCM2L CCNB1IP1 CCNH CCNO CD151 CD177 CD274 CD300A CD3G CD59 CDC16 CDC42BPA CDC45 CDCP2 CDH10 CDH24 CDHR5 CDIP1 CDK7 CDKN2C CDX1 CDX2 CDX4 CEACAM1 CEACAM16 CEACAM6 CEACAM8 CELF3 CENPVL3 CEP68 CEP78 CEP85L CFAP73 CFAP97D2 CHAC1 CHCHD6 CHCHD7 CHD5 CHD9 CHGA CHIT1 CHRNA4 CHRNB2 CHRNG CHST1 CHST8 CILP2 CIMAP1B CLBA1 CLCC1 CLDN18 CLDN3 CLDN5 CLDN7 CLEC3B CLEC5A CLHC1 CLIC5 CLN8 CLU CMTM2 CNBD2 CNIH4 CNN3 CNTN1 CNTN3 CNTN5 CNTNAP2 COG2 COG6 COL16A1 COL21A1 COL22A1 COL5A1 COL8A1 COMP COPS7A COX8C CPLX2 CPNE7 CPT2 CPVL CRACR2B CRISP3 CRLF1 CRMP1 CRY2 CSF2RB CSNK1A1L CSPG4 CSRNP3 CT45A5 CT45A7 CT47A11 CT47A12 CTAG1A CTSA CTSG CUTA CXCL14 CYBC1 CYLD CYP11B2 CYP1B1 CYP24A1 CYP2A13 CYP2B6 CYP4A11 CYP4F11 DACT1 DAPK1 DBNDD1 DCAF4L2 DCANP1 DCBLD1 DDIAS DDX5 DEFA3 DEFA4 DEGS2 DENND2A DENND3 DERPC DHFR DHRS9 DHX30 DIO2 DIO3 DLG3 DLGAP1 DLL3 DMAP1 DMBT1 DMC1 DMPK DMRTB1 DMTF1 DNAJC11 DNAJC2 DNAJC7 DNASE2B DNM2 DOK7 DPT DPY19L1 DPYSL3 DSC1 DSCAM DSP DTX2 DUSP3 DVL3 DYDC2 E2F6 ECEL1 ECSIT EEFSEC EFNA5 EGFLAM EIF3CL ELANE ELAVL3 ELMO3 ENPEP EPHA8 EPHB6 EPSTI1 ERG ERH ERVFRD-1 ESPN ETFA ETS2 ETV4 ETV7 EVX1 EXTL2 F13B FADS2 FAIM2 FAM133B FAM135A FAM156B FAM186B FAM236B FAM3A FAM76A FAM90A9 FANCA FAT1 FATE1 FBH1 FBXO11 FBXO25 FBXO6 FCGR1A FDXR FEZF2 FFAR3 FGF3 FGFR4 FIGNL1 FILIP1L FLACC1 FLI1 FLRT1 FLVCR2 FLYWCH2 FMN2 FMR1 FNDC1 FNDC9 FOLH1 FOLR3 FOXA2 FOXA3 FOXC2 FOXD3 FOXF2 FOXI2 FOXL2 FRMD5 FTMT FUT1 FZR1 GAB4 GABRA5 GABRB2 GABRB3 GABRP GABRQ GAL3ST3 GALE GALP GAP43 GARIN5B GATA4 GATA5 GBP1 GBP5 GBP6 GBX1 GBX2 GCFC2 GCNT2 GDF2 GDI2 GET1 GFM2 GFOD1 GFRA1 GIPC3 GJA3 GJB3 GJD2 GLB1L3 GLI1 GLI2 GLMP GLYATL3 GNAI2 GNAO1 GNE GOLGA6D GOLGA8B GON4L GOT1L1 GPC1 GPHRB GPIHBP1 GPR179 GPR22 GPR50 GPR6 GPR78 GPR84 GPR88 GPX3 GPX5 GRHL2 GRIA1 GRIA4 GRIN3B GRINA GRIP2 GRM5 GSPT1 GSX1 GSX2 GTF2H2C GUCA1A GUCA2A GUCY1A1 GUCY2D H1-8 H2AC14 H2AC18 H2AJ H2BC15 HACE1 HAND1 HAND2 HAUS4 HAVCR1 HBG1 HDGFL1 HDHD5 HEATR4 HECTD1 HEPACAM2 HEPHL1 HERC3 HGFAC HIC1 HIF1A HIPK4 HLA-A HLA-DRB5 HMSD HMX3 HNF1B HNRNPK HOXA10 HOXC4 HOXD8 HPS4 HRC HSPA1A HSPA1B HSPB8 HSPD1 HSPE1-MOB4 HTR1E HTR3C HTR6 HYDIN ICE2 IFI16 IFI35 IFIT3 IFITM2 IFITM3 IFITM5 IFT20 IGSF6 IKBKB INSRR INSYN2B INTS7 IQSEC3 IRX4 ITGA10 ITM2B ITPKA JMJD4 JMJD7 JPH3 JSRP1 KANK3 KANSL1 KBTBD13 KCNC1 KCNIP1 KCNIP4 KCNJ13 KCNJ18 KCNK10 KCNK15 KCNRG KCNT1 KDM3A KDM5C KDR KHDC1 KHDC3L KIAA1671 KIAA2012 KIF21A KIF26B KIF4B KIF7 KIFC2 KIFC3 KIR2DL2 KIR2DL5A KIRREL3 KLHL36 KLHL40 KLHL41 KLK7 KLKB1 KLRF1 KMT5A KNDC1 KPRP KREMEN2 KRT18 KRT19 KRT222 KRT6A KRT83 KRT9 KRTAP10-11 KRTAP10-7 KRTAP10-8 KRTAP13-3 KSR1 L3MBTL3 LAMA4 LANCL1 LARP1B LARP4 LAS1L LBX1 LCLAT1 LCN2 LGALS12 LGALS9C LGR5 LHX3 LHX5 LHX6 LHX9 LILRA5 LILRB1 LILRB2 LIN28B LINGO1 LMNA LMO1 LMO7 LMX1B LNPK LNX1 LOXHD1 LOXL4 LRP2 LRRC2 LRRC20 LRRC37A LRRC4B LRRTM4 LRTOMT LSR LTB4R LTF LUZP1 MAB21L4 MAEA MAGEA10 MAGEA3 MAGEB18 MAGEB2 MAGEB6 MAGI1 MAP3K21 MAPK15 MAPK7 MAPKAPK5 MARCO MASP2 MATCAP1 MBD4 MCEMP1 MCFD2 MDFI MEF2C MEST METAP2 METTL15 METTL23 MFAP5 MFSD2A MGAM MISP MISP3 MKNK1 MKX MMEL1 MMP12 MMP2 MMP8 MMP9 MNS1 MOB3C MOB4 MPO MPP7 MPPED1 MRGPRE MRPL45 MRPS22 MS4A6A MSR1 MTAP MTCL3 MTR MTRR MUC16 MUC2 MUC5AC MUC5B MYADM MYADML2 MYBPC2 MYCBP2 MYF6 MYH10 MYH11 MYH4 MYL4 MYLK MYMX MYO1B MYO5B MYOZ1 MYOZ3 MYRIP NAA10 NAIP NALF2 NAPRT NCALD NCAN NCOR2 NDUFS4 NEB NECTIN3 NEFM NELFCD NEUROD1 NEUROG1 NEUROG3 NFKBIZ NGB NGDN NGLY1 NHERF2 NKAPD1 NKX2-2 NKX2-8 NKX6-2 NLRP14 NLRP2 NLRP4 NODAL NOLC1 NOTCH2NLA NOTCH2NLR NOTUM NOVA2 NOX5 NPAS4 NPBWR2 NPFFR2 NPHS1 NPIPA5 NPIPA7 NPIPA8 NPIPB6 NPL NR1H3 NR2F2 NRG2 NRXN2 NSA2 NSD2 NSL1 NTN1 NUDT4B NUTM2B NUTM2F NUTM2G NXF1 NXPH3 NXPH4 NYX ODF2L OLFM4 OMD ONECUT1 OPCML OPN1MW3 OR10AD1 OR10G3 OR10H1 OR10W1 OR10X1 OR2A4 OR2M7 OR2T1 OR2V2 OR4A16 OR4C13 OR51E1 OR51V1 OR52B6 OR5D3 ORC4 OSM OTOP1 OTP OTUD5 OVOL1 P2RY14 P4HTM PABPC5 PADI2 PAFAH1B2 PAN2 PAQR6 PARP2 PARP3 PAX8 PCDH8 PCDHA7 PCDHA8 PCDHAC2 PCDHB12 PCDHB5 PCDHGB3 PCK1 PCLO PCSK9 PDCD1LG2 PDE8B PDK3 PDZRN4 PEDS1 PELP1 PES1 PFKFB3 PFN2 PFN3 PGAP3 PGBDF PHF20 PHRF1 PHTF2 PHYHIPL PI15 PISD PKDREJ PKP3 PLA2G2F PLAC9 PLCD1 PLCD3 PLEKHG4 PLEKHG6 PLGLB2 PLS1 PLSCR4 PMS1 PNMA8A PNPLA7 POGLUT2 POLA1 POLH POLI POLN POLR1B POLR3G POLR3H POMT1 POMZP3 PON2 POU2F1 POU3F4 POU4F1 POU4F3 PPFIA3 PPFIA4 PPIE PPIP5K1 PPP1R12A PPP1R21 PPP1R2C PPP1R9A PPP2R2A PRAMEF12 PRAMEF17 PRDM13 PRG4 PRKCB PRKG2 PRKRIP1 PROM2 PRPF8 PRPH2 PRR20E PRR23B PRRC2A PRRT1B PRSS12 PRSS56 PSMB3 PSTPIP2 PTGR2 PTMS PTPRB PTPRZ1 PUF60 PVALEF PYGL PZP QKI RAB20 RAB37 RADX RALBP1 RANBP3L RAP1GAP RAP1GDS1 RASD1 RASGRP4 RASL11B RASSF10 RBM23 RBP5 RBPJ RCAN2 RCBTB1 RCOR2 REC114 REEP6 RESP18 REV3L RGPD6 RGS11 RGS7BP RGS9BP RIMBP3C RMND5B RNASE13 RNF38 ROBO3 RPF2 RPL17-C18orf32 RPS13 RPS26 RPS4Y1 RPS6KL1 RPS8 RPTOR RRP1 RS1 RSPH4A RTF2 RTN4R RTP4 RUNX1T1 RXFP2 RXFP4 RYR1 S100A12 S100A9 SACK1A SAMHD1 SBSN SCARF1 SCN4A SCO2 SCRT1 SCTR SCX SCYL3 SDR42E2 SECTM1 SEMA3F SEMA4G SEPTIN4 SERF1B SERPINE2 SERPING1 SERTAD4 SEZ6 SH3GLB2 SHC2 SHISAL1 SHOX SHOX2 SIK3 SIRPA SIRT2 SIRT6 SLAMF8 SLC12A1 SLC12A9 SLC17A7 SLC1A2 SLC22A11 SLC25A18 SLC25A19 SLC25A36 SLC26A8 SLC29A2 SLC2A14 SLC32A1 SLC43A3 SLC5A11 SLC5A8 SLC6A11 SLC6A12 SLC7A10 SLC8A2 SLC9A6 SLCO1B3-SLCO1B7 SLCO4A1 SLITRK2 SLX1A SMAD6 SMARCD3 SMIM10L2B SMIM32 SMKR1 SMOX SMYD1 SNPH SOCS1 SOCS3 SOWAHB SOX1 SOX14 SOX17 SOX2 SOX3 SOX30 SOX8 SOX9 SP8 SP9 SPATA1 SPATA19 SPATA20 SPATA31A5 SPATA31D1 SPATA31D4 SPATA31E1 SPATA31G1 SPATA33 SPDYE1 SPDYE11 SPEM1 SPRN SPRR1B SPTAN1 SPTBN4 SRSF2 SSC5D SSTR5 SSX5 ST3GAL4 ST8SIA5 STAC2 STAG1 STARD8 STK16 STK26 STRA6 STUM STX16 STX1A STXBP5L STYXL2 SULT2B1 SUPT20H SUSD1 SVEP1 SYMPK SYN1 SYNDIG1 SYNGR4 SYNPO2 SYPL2 SYT5 SYT7 SYT9 SYTL4 TAAR9 TACR1 TAP1 TAS2R39 TBC1D28 TBC1D3B TBC1D8B TBL3 TBX6 TBXT TCEAL5 TCF19 TCF20 TCF7L1 TCN1 TCN2 TCTN3 TEAD2 TEAD3 TEK TENT5B TENT5D TEX52 TEX55 TFEC TGM4 THEMIS2 THOC1 THSD7B TIFA TJP2 TKT TLX2 TM2D3 TM7SF2 TMC2 TMDD1 TMEM107 TMEM123 TMEM125 TMEM14B TMEM150B TMEM150C TMEM151A TMEM175 TMEM176B TMEM178A TMEM179 TMEM200C TMEM207 TMEM225 TMEM259 TMEM272 TMEM41B TMEM51 TMEM63B TMPRSS5 TMT1B TNF TNFAIP6 TNN TNS4 TOPAZ1 TPI1 TPK1 TPM2 TPRX1 TPRX2 TPSG1 TRAF3IP2 TRAM1L1 TRAPPC13 TRARG1 TRDN TRIM13 TRIM26 TRIM6 TRIM7 TRIM74 TRMT61A TRPC3 TRPC5 TRPC5OS TRPM8 TRPS1 TRPV4 TSEN15 TSHZ2 TSPAN4 TSPEAR TSPY10 TSSK1B TTBK1 TTC24 TTN TUBA8 TULP3 TXNRD2 TYMP UAP1 UBE2L6 UBE2V1 UBR5 UGT2B11 UGT3A1 UGT3A2 UNC93A UNCX UQCC1 USH1G USH2A USP17L11 USP17L2 USP17L7 USP2 USP3 USP43 USP54 UTY VAMP5 VCX3A VDAC1 VGLL2 VIPAS39 VIT VKORC1 VNN1 VPS28 VPS35L VSIG10L VSTM1 VWA1 VWA5B1 VXN WASHC2C WDR25 WDR38 WDR46 WFIKKN1 WNK4 WNT3A WWP2 XIRP1 XKR5 XRCC3 XRRA1 YTHDF3 YY1AP1 ZBED1 ZBED11 ZBED2 ZBP1 ZBTB12 ZBTB17 ZBTB32 ZBTB45 ZC3H11A ZCCHC12 ZDBF2 ZDHHC13 ZDHHC19 ZFAND1 ZFP1 ZFPM2 ZG16B ZIC1 ZMAT4 ZMYM1 ZMYND15 ZNF143 ZNF200 ZNF236 ZNF438 ZNF536 ZNF568 ZNF616 ZNF699 ZNF74 ZNF746 ZNF750 ZNF831 ZNF843 ZNF878 ZSCAN1 ZSCAN29 ZSCAN30 ZYG11A

Column: 41598_2023_34847_MOESM1_ESM.xlsx-Brazil_TBDM-genes
Caption: against site-specific HC participants. The raw data on DEGs are shown in Supplementary File **S1**  Supplementary Information 1
Genes (1028): A1CF A2M ABCA2 ABCA4 ABCC3 ABHD16A ACCSL ACKR5 ACOT2 ACOT7 ACOT9 ACSL1 ADCY7 ADCY8 ADGRA2 ADGRF5 ADGRG1 ADGRG4 ADGRV1 ADH1B ADM AFAP1L1 AGPAT2 AIMP1 ALAS2 ALG13 ALPK1 ALPK2 AMT ANGPT2 ANGPTL1 ANGPTL3 ANKRD22 ANKRD34B ANO7 ANXA3 ANXA9 AOC1 APOBEC3A_B APOL1 APOL2 APP AQP12A ARFGAP1 ARG1 ARGLU1 ARHGAP11A ARHGEF26 ARHGEF9 ARID4A ARL8B ARMC3 ARMCX4 ARNT2 ASAP2 ASPDH ASPHD1 ASTN1 ASXL1 ATG16L1 ATG4B ATG9A ATG9B ATOX1 ATP1A2 ATP7B ATXN2 ATXN2L AVPR1B AZIN2 AZU1 B3GAT2 BACE2 BAG6 BAIAP2L1 BAIAP3 BATF2 BBS5 BCL6 BHLHE23 BIN2 BMP4 BOLL BPI BRAF BRD2 BST1 BTN2A1 C10orf95 C19orf67 C1QA C1QTNF8 C2CD4D C4BPA CA14 CA4 CACHD1 CACNA1A CACNA1B CACNA1E CACNG4 CALHM6 CAMK2G CAMP CAMSAP2 CAPN11 CAPN13 CARD14 CARD16 CASKIN1 CASP5 CASP8 CASTOR1 CAV1 CBFA2T2 CCDC14 CCDC174 CCDC93 CCNH CCNL1 CCSAP CCSER2 CD151 CD177 CD200 CD274 CD300A CD3G CD59 CDC16 CDC45 CDH24 CDKN2A CDX2 CEACAM1 CEACAM6 CEACAM8 CELF3 CEMIP CEP290 CEP68 CEP78 CEP95 CERS1 CFAP119 CFAP44 CFAP61 CFAP73 CHADL CHD3 CHD5 CHD9 CHGA CHIT1 CHRNB2 CHRNG CHTF18 CHTF8 CIB3 CILP2 CIMAP1B CLCN2 CLCNKA CLDN20 CLDN4 CLEC4D CLEC4F CLHC1 CLMB CLU CMTM1 CMTM5 CNGA3 CNIH4 CNRIP1 CNTN1 CNTN5 CNTNAP2 COG2 COG6 COL11A1 COL16A1 COL17A1 COL20A1 COL4A2 COL6A3 COMP COPS7A CORO1B CPAMD8 CPNE7 CPT1B CPT2 CPVL CR2 CREB3L3 CRISP3 CRPPA CSNK1A1L CSPG4 CSPG5 CT45A7 CT47A12 CTAG1A CTRL CTSA CTSG CTSL CUTA CYBC1 CYP26B1 CYP4B1 CYP4F11 DAPK1 DCST2 DDIAS DDX3Y DEFA1B DEFA3 DEFA4 DEGS2 DENND11 DENND3 DHRS9 DHX30 DIAPH3 DKK1 DMBT1 DMTF1 DNAH11 DNAH6 DNAJC11 DNAJC7 DNASE2B DNM2 DOCK8 DPH3 DPM1 DPT DPY19L3 DSC1 DTX2 DUOX2 DUSP16 DUSP3 DYNLT2 DYSF EBF1 ECEL1 EDEM2 EEF1B2 EGF EIF3CL ELANE ELAVL3 ELP3 ELP4 ENTR1 EPB41L3 EPCAM EPHA2 EPHX1 EPSTI1 ERC1 ERCC6L ERFL ERH ERRFI1 ESPN ETFA ETS2 ETV4 ETV7 EVPLL F5 F7 F8A2 FADS2 FAM135A FAM185A FAM90A23 FAM90A9 FAM9A FANCA FANCI FARP1 FAT1 FBXO6 FCER1A FCER1G FCGR1A FCGR3B FDXR FEZ1 FEZF2 FFAR3 FGFBP1 FHIT FHL2 FIGNL1 FILIP1L FLACC1 FLRT1 FLT4 FLVCR2 FLYWCH2 FMN2 FNDC9 FOLR3 FOXC2 FOXD4 FOXF2 FOXL3 FOXN1 FOXN4 FRMD5 FTMT G0S2 GABRB3 GAL3ST2 GALE GALNT14 GALP GARIN5B GASK1B GBP1 GBP5 GBP6 GDF15 GDI2 GDNF GFM2 GFPT2 GGTLC2 GK GLI1 GLI2 GLMP GLYATL3 GNE GOLGA6L10 GOT1L1 GPER1 GPHRB GPR179 GPR18 GPR39 GPR6 GPR84 GPRC5D GPRIN2 GPX3 GRM5 GTF2H2C GUCY1A1 GUCY2D GYG1 H2AC14 H2AC18 H2AJ H3Y2 HACE1 HCAR3 HEATR4 HEPACAM2 HERC3 HEXIM2 HFE HGFAC HIF1A HK3 HLA-A HNF1B HNRNPK HNRNPR HOXB6 HOXC10 HPS4 HRC HRNR HS6ST2 HSD11B2 HSFX4 HSPA1A HSPA1B HSPD1 IAH1 ICA1 ICA1L ICE2 IDO1 IER3 IFFO1 IFI16 IFIT3 IFITM1 IFITM3 IFITM5 IFT56 IL17REL IL18RAP IL24 IL36A IL5RA ILK INHA INO80 INSRR INSYN2B INTS11 INTS7 IQCF2 IRAG1 ISLR2 ITGA10 ITGA2B ITGA7 ITGB1BP1 ITGB6 JKAMP JPH3 JSRP1 KANK3 KANSL1 KCNE1 KCNIP1 KCNJ13 KCNS1 KDM3A KDM5C KDSR KHDC3L KIAA0319 KIAA1328 KIF21A KIF7 KIRREL1 KIRREL3 KITLG KLHDC9 KLHL36 KPTN KRT18 KRT19 KRT222 KRT8 L3MBTL3 LAMA4 LANCL1 LANCL3 LAS1L LCN10 LCN2 LGALS9C LHX3 LHX4 LILRA5 LILRB1 LILRB2 LILRB3 LIMA1 LINGO1 LINGO3 LMNA LMNB1 LMO1 LMO7 LMX1B LOC102724652 LORICRIN LOXHD1 LOXL3 LOXL4 LRCH2 LRIT1 LRRC37A LRRC4B LRRN3 LRRTM2 LRRTM4 LTA LTF LUZP1 MAEA MAGEA10 MAGEA3 MAGEB2 MAN2B1 MAP3K14 MAPK15 MAPK7 MAPKAPK5 MARCO MASP2 MATCAP1 MBD1 MBD3L5 MBD4 MBNL3 MCEMP1 MCIDAS MDFI MED12L MEF2C MEN1 METAP2 MFSD2A MGAM MGAM2 MIER3 MKNK1 MKX MLLT10 MLLT11 MME MMP12 MMP24 MMP8 MMP9 MOB3C MOB4 MOBP MPO MPV17 MRGPRE MRGPRF MRPL55 MRPS18A MRTFB MS4A6A MSL3 MSR1 MSTN MTM1 MTRR MUC5B MUC7 MYADM MYADML2 MYB MYEOV MYH10 MYH11 MYH6 MYL4 MYL9 MYLK MYO1H MYO5A MYOZ3 MYPN NAALADL1 NABP1 NAPB NAPRT NCALD NCAPH2 NCOR2 NCR3 NEB NEDD4L NELFCD NELFE NELL2 NEUROD1 NEUROG1 NFKBIZ NGB NGLY1 NHERF2 NIPAL4 NKAPD1 NKD2 NKX2-2 NKX2-8 NME9 NMT2 NNAT NOD2 NODAL NOL8 NOLC1 NOTCH2NLR NOVA2 NPAS4 NPBWR2 NPFFR2 NPIPA8 NPL NPTX2 NPW NR1H3 NR5A1 NRF1 NRIP2 NSL1 NTN3 NUDT4B NUSAP1 NUTM2A NUTM2F NUTM2G NXF1 NXPH4 OCSTAMP OLFM4 OR10AD1 OR10G3 OR1L4 OR4C13 OR51E2 OR52B6 OR9H1 OR9Q1 OSM OTUD5 P2RY14 P4HTM PADI2 PADI4 PAFAH1B2 PAN2 PANK4 PARP3 PARP6 PAX2 PAX8 PCDHA7 PCDHAC2 PCGF5 PDCD1LG2 PDE6B PDIA2 PDK3 PEDS1 PELP1 PER3 PERCC1 PES1 PFKFB3 PFKM PFN2 PGAP3 PGBDF PGS1 PHGDH PHGR1 PHTF2 PIGO PKIG PLAC9 PLBD1 PLEKHG2 PLEKHG4 PLGLB2 PLOD2 PLS1 PLTP PLXNB3 PMS1 PNPLA6 PNPLA7 POC5 POLD2 POLI POLR3G POLR3H PON2 POU2F1 POU5F1B POU6F1 PPFIA3 PPL PPP1R21 PRB3 PRC1 PRDM13 PRKCB PRKG2 PRKRIP1 PRM2 PRMT5 PROC PRPF8 PRPH2 PRPS1 PRR14 PRR20E PRR3 PRR33 PRRC2A PRRT1B PRRT3 PRSS12 PRSS33 PRSS53 PRSS8 PSEN2 PSMB3 PSMB8 PSTPIP2 PTGES2 PTH2 PTK2 PTMS PTPRB PTPRG PTPRK PUF60 PUS3 PXK PYGL PYGO2 PZP QKI R3HDM2 RAB20 RAB31 RAB37 RAB6B RALBP1 RANBP3 RAP1GAP RAPGEFL1 RBCK1 RBM14-RBM4 RBM23 RBP3 RBP5 RBPJ RBPJL RETN REV3L RGPD6 RGS3 RGS9 RHBDF2 RIC8A RING1 RMND5B RNASE3 RNASE4 RNF182 ROBO3 ROPN1L RPS13 RPS4Y1 RRP1 RTF2 RTP4 RUMY3 RYK RYR1 S100A12 S100A8 S100A9 SACK1A SALL1 SAMD14 SCARF1 SCLY SCRT1 SCRT2 SCUBE3 SCX SCYL3 SDC1 SEC23B SECTM1 SEL1L3 SEMA3F SEMA4G SEMA5B SEPTIN6 SERPINA10 SERPIND1 SERPING1 SESTD1 SEZ6 SEZ6L2 SF1 SFRP5 SFTPB SFXN5 SGCA SH3GLB2 SHC4 SHISA5 SHOC1 SHOX SIK3 SIRPB1 SIRPG SIRT2 SKIC2 SLAMF8 SLC10A1 SLC12A1 SLC12A5 SLC12A9 SLC1A3 SLC22A4 SLC24A1 SLC25A18 SLC26A8 SLC37A3 SLC4A5 SLC4A8 SLC5A8 SLC6A19 SLC8A2 SLC8B1 SLCO1B3-SLCO1B7 SLCO4A1 SMAD1 SMARCD3 SMC4 SMIM10L2B SMKR1 SNPH SNX14 SNX32 SOCS1 SOCS3 SOFU1 SOWAHB SOX14 SOX17 SOX30 SP8 SP9 SPARC SPATA1 SPATA19 SPATA20 SPATA31A5 SPATA31G1 SPATS2L SPDYE10 SPDYE11 SPEF1 SPRN SPRR1B SPTAN1 SPTBN4 SRGAP3 SRGN SRSF10 SSC5D SSX5 ST3GAL4 ST7L ST8SIA5 STAG1 STARD5 STARD8 STK16 STK26 STRA6 STX10 STX16 STYXL2 SUCNR1 SULT1A3 SULT2B1 SUOX SUPT20H SUSD1 SUV39H2 SWI5 SYMPK SYNE3 SYNGR4 SYNJ1 SYNPO2 SYT2 SYT5 TACR3 TANC1 TAP1 TARS2 TAS2R14 TBC1D3B TBC1D3D TBL3 TCEAL5 TCF19 TCF7L1 TCN1 TCN2 TDRD9 TEAD2 TEAD3 TECTA TERT TEX52 TFEC TFR2 TGM4 THEMIS2 TIFA TJP2 TLE3 TLE4 TLR5 TM7SF2 TMED4 TMED7-TICAM2 TMEFF2 TMEM116 TMEM123 TMEM132E TMEM144 TMEM150B TMEM151A TMEM161B TMEM176B TMEM182 TMEM196 TMEM200B TMEM225 TMEM272 TMEM41B TMEM51 TMEM63B TMT1B TNFAIP6 TNFRSF11A TNFRSF6B TNS2 TNS4 TOM1L2 TP53I11 TP53INP2 TP53TG3 TPM2 TPRG1L TPRN TPSG1 TPST1 TRABD2A TRARG1 TRIM22 TRIM39 TRIM6-TRIM34 TRIM7 TRMT61A TROAP TRPV4 TSC1 TSEN15 TSPAN16 TSPO TTN TUBA8 TULP3 TVP23B TXNRD2 TYMP U2AF1 UAP1 UBE2L6 UBE2V1 UBE3A UBE3D UBIAD1 UNC45A UNC5A UNC93A USP17L11 USP2 USP3 USP43 VAMP5 VARS2 VASN VDAC1 VGLL2 VIT VNN1 VPS13D VPS28 VSIG2 VSTM1 VTN WASHC2C WDPCP WDR20 WDR25 WDR38 WFIKKN1 WNT3A WNT4 WWP2 XKR5 XRCC3 YTHDF3 YY1AP1 ZBED1 ZBED11 ZBED2 ZBP1 ZBTB12 ZBTB32 ZBTB45 ZC3H11A ZIC5 ZMIZ2 ZMYND15 ZNF135 ZNF185 ZNF200 ZNF219 ZNF236 ZNF329 ZNF438 ZNF502 ZNF506 ZNF568 ZNF616 ZNF664 ZNF746 ZNF761 ZNF831 ZNF843 ZSCAN29 ZSCAN30 ZSCAN9

Column: 41598_2023_34847_MOESM1_ESM.xlsx-Brazil_DM-genes
Caption: against site-specific HC participants. The raw data on DEGs are shown in Supplementary File **S1**  Supplementary Information 1
Genes (662): A1CF ABCA2 ABCB4 ABCB7 ABCF3 ACADVL ACTL7B ACVRL1 ADAMTS19 ADARB1 ADCY8 ADGRF5 ADGRG1 ADH4 AGO3 AGXT ALG13 ALOX5 AMIGO1 ANKRD35 ANKRD63 AP5S1 APC2 APCDD1L APLP1 APOBEC3A_B APOL1 APOL2 APP AQP12B AQP5 ARHGAP11A ARHGAP12 ARHGAP20 ARHGAP23 ARHGAP36 ARHGEF1 ARHGEF10 ARHGEF2 ARID4A ARNT ARX ASAH1 ASCL1 ASCL4 ASPNAT ATG9A ATXN2L AVPR1B B3GALT4 B3GAT2 BACE2 BAG6 BAIAP2 BARX1 BCAS4 BCOR BFSP1 BGN BHLHE22 BIRC7 BMP4 BNIPL BOD1L2 BPIFB4 BRD2 BSPRY BTN2A1 C14orf39 C18orf21 C1QTNF8 C1orf87 C2CD4B C2CD4C C8orf33 CACHD1 CACNA1E CACNA1F CARD10 CASKIN1 CASKIN2 CASTOR1 CAV1 CCDC14 CCDC82 CCDC93 CCM2L CCNL1 CD163L1 CD55 CD8B2 CDC16 CDCA7 CDH24 CDHR4 CDIP1 CDX2 CEACAM16 CELF5 CENPE CEP78 CEP95 CERS3 CFAP410 CFAP44 CFAP97D2 CHAC1 CHCHD7 CHD3 CHD4 CHD9 CHRNA4 CHRNA7 CHRNB2 CHST1 CIP2A CLASP2 CLDN18 CLDN5 CLHC1 CNRIP1 CNTN3 CNTNAP2 COG2 COL17A1 COL22A1 COL26A1 COL5A2 COMP COX8C CPNE7 CPPED1 CPT2 CRISP3 CRX CSPG4 CT45A1 CT47A12 CT47B1 CTAG1A CXCL14 CYLD DCAF4 DCBLD1 DCLK2 DCP1A DDOST DDX3X DEPDC5 DERPC DFFB DHFR DHX30 DISC1 DLGAP1 DLGAP3 DMBT1 DMRTA2 DMRTB1 DNAJA4 DNAJC7 DNTTIP2 DPYSL3 DSCAM DUSP18 DUSP26 DVL3 DYNC1I2 EDARADD EDEM2 EFHD1 EGFL6 EGFLAM EGR2 EGR4 EIF3CL ELP3 EMD EMILIN3 EMX1 ENTR1 EPB41L2 EPB41L4B EPC1 EPHX3 EPPK1 ERCC6L ERVFRD-1 ESPNL ETS2 ETV4 EVPLL EXOC5 EXTL2 F5 F8A2 FAM120B FAM3A FAM76A FBXO11 FCER1A FEZ1 FEZF2 FGF3 FIGNL2 FLI1 FMR1 FNDC9 FOXA3 FOXC2 FOXD3 FOXF2 FOXI2 FOXL2 FTCDNL1 FUT1 G0S2 GAB1 GARIN5B GBX2 GFM2 GGA3 GIPC3 GLI2 GLIS2 GNAI2 GNE GNL1 GOLGA6D GOLGA6L1 GOLGA8B GOLGA8Q GPC3 GPHRB GPX3 GRIN2C GRIP2 GSKIP GTF2H2C GUCY1A1 GUCY2D HDGFL1 HDX HELLS HERC3 HFE HGFAC HLA-DMA HLA-F HMGXB4 HMX3 HNF1B HNRNPR HOMER2 HRC HS3ST3A1 HSPA1B ICE2 IER3 IFITM2 IFT74 IGF2BP1 IGSF8 IKBKB IKZF4 INO80 INSM1 INTS11 IRAG1 IRX2 IRX6 ISLR2 ITM2C ITPKB JAG2 JMJD4 JPH4 JRK KANSL1 KCNC1 KCNH2 KCNJ18 KCNJ3 KCNQ3 KCNT1 KCTD14 KCTD7 KDM3A KIF20A KIF3A KIFC2 KLHL36 KLRF1 KMT5A KRT23 KRT8 KRT80 KRT9 LACTBL1 LAMA1 LAMA4 LAMB3 LANCL1 LARP4 LAS1L LBX1 LHX3 LHX6 LHX9 LILRB1 LILRB2 LIN28B LMO1 LMX1B LOC102724197 LORICRIN LOXL4 LRRC41 LRRC4B LRTOMT LSR LTBP4 LUC7L2 MAN2B1 MAP2K6 MAP3K14 MAP4K4 MAP6 MAPK12 MBD4 MBTD1 MCM3 MCM8 MED24 MEF2C MEGF8 MEIS3 METAP2 METTL15 MFSD6 MFSD8 MGAT5B MGST1 MKNK1 MLST8 MMEL1 MMP2 MOB4 MOBP MPP7 MPPED1 MRPL22 MRPL55 MS4A6A MTRF1L MTUS1 MUC2 MUC5AC MUC6 MUTYH MYBL1 MYCBP2 MYH10 MYLK MYOM2 MYOZ3 MYT1 NAGS NAPRT NAV2 NCALD NCOR2 NEFM NELFCD NELFE NELL2 NFKBIE NGLY1 NKAPD1 NKX1-1 NKX2-2 NKX2-5 NKX6-1 NLRC4 NLRP14 NLRP2 NLRX1 NOTUM NOX3 NPBWR2 NPHS1 NPTX2 NR1H3 NR3C1 NRP1 NUSAP1 NUTM2F OLAH ONECUT1 OR2T1 OR9H1 ORC4 OSBPL9 OTOF OTP OTUB2 P3H4 PALM PAN2 PANK4 PARP11 PARP3 PAX2 PAX8 PCARE PCBP4 PCDHA6 PCDHAC2 PCDHB5 PCGF5 PELP1 PERM1 PFN2 PGAP3 PGPEP1 PHRF1 PIAS3 PIGX PISD PITPNB PITX3 PLA2G2F PLCD1 PLEKHG4 PLGLB2 PLIN1 PLPPR3 PNMA6F POC1B POLA1 POLD2 POLE2 POLI POM121 POU4F3 POU6F1 PPFIA3 PPM1B PPM1E PPP1R11 PPP1R21 PPP2R2A PRDM1 PRDM13 PRKAA2 PRKRIP1 PRMT3 PRMT5 PROM2 PRPF38B PRR20E PRR29 PTER PTGES2 PTK2 PTP4A3 PTPRN2 PUF60 PUS1 PVALEF PXDN RAB31 RALBP1 RANBP3 RASSF10 RBM15 RBPJ RGPD4 RGS11 RHBDF1 RHOD RIMBP3C RIPK4 RIPPLY3 RNF182 RNGTT ROBO3 RPS13 RPS26 RPS6KA3 RPS9 RSPH6A RSPO1 RTL10 RWDD2B RYK SAC3D1 SACK1A SACM1L SACS SBK2 SCML1 SCN3A SCN3B SCRT1 SEC13 SEC23B SESN3 SEZ6L2 SF1 SH3GLB2 SHC2 SHMT2 SHOX SHOX2 SIX2 SLC16A8 SLC17A7 SLC17A9 SLC22A11 SLC22A9 SLC25A18 SLC25A36 SLC37A4 SLC38A9 SLC7A10 SMC4 SMOC1 SNX14 SNX18 SOWAHB SOX1 SOX14 SOX30 SOX8 SOX9 SP8 SP9 SPATA18 SPATS2L SPEG SPINK5 SPTAN1 SPTBN4 SRGAP3 SRMS SRSF2 SSC5D SSTR5 SSX5 ST3GAL4 STAG1 STAMBP STARD8 STEAP2 STK26 STOML1 STRA6 STX16 SULT2B1 SUV39H2 SYMPK SYNDIG1 SYNJ1 SYPL1 TARS2 TBC1D3B TBC1D3D TBC1D3E TBC1D3K TCEAL5 TCF19 TCF20 TEAD3 TENT5B TERT TFPT THSD7B TICRR TKT TKTL1 TLE4 TM7SF2 TMEM116 TMEM130 TMEM150C TMEM151A TMEM161B TMEM164 TMEM182 TMEM51 TMEM63B TMEM68 TMEM8B TMIE TNFRSF6B TNFSF12-TNFSF13 TNFSF4 TNIP1 TNN TOB1 TP53TG3 TPM2 TRABD2A TRAPPC13 TRIM26 TRIM50 TRPM8 TSC1 TSEN15 TSNARE1 TSPEAR TTN TULP3 TXNRD2 UBAP1L UCHL5 UNC45A UNC93A UPF3A USH1G USP17L11 USP17L18 VARS2 VDAC1 VGLL2 VIT VKORC1 VPS37D VPS52 VSTM1 VWA1 VWA5B1 WASHC3 WDR25 WDR46 WDR81 WDSUB1 WFIKKN1 WIPF3 WWP2 YTHDF3 YY1AP1 ZBTB45 ZBTB9 ZMYND15 ZNF135 ZNF143 ZNF208 ZNF274 ZNF329 ZNF341 ZNF510 ZNF521 ZNF616 ZNF701 ZNF746 ZNF761 ZNF841 ZNF843 ZSCAN30 ZSCAN9

Column: 41598_2023_34847_MOESM1_ESM.xlsx-india_TB-genes
Caption: against site-specific HC participants. The raw data on DEGs are shown in Supplementary File **S1**  Supplementary Information 1
Genes (413): ABCB5 ABCB9 ABHD16A ABHD16B ABR ACAP3 ACKR2 ADAM33 ADAMTS2 ADGRG1 ADGRG4 ADGRG6 ALDH6A1 ALG13 ALOX5 ANAPC10 ANKRD22 AOC1 AP3B2 APAF1 APBB3 APTX ARFRP1 ARHGEF9 ARMC5 ARMCX2 ATE1 ATP2B1 ATP5MF-PTCD1 ATPAF1 ATXN2 ATXN3 AVPR2 BAIAP2 BATF2 BCL2L10 BICRA BLTP2 BPNT1 C1QA C8G CADM1 CATSPERT CCDC93 CCL19 CD164 CD177 CD300A CDC16 CDIP1 CDK18 CDK3 CDKN1C CENPL CEP78 CEP95 CFAP97 CGN CHD1L CHD3 CHD9 CHI3L2 CLBA1 CLEC4C COA1 COG2 COL5A1 CRACD CREB3L3 CRYZ CSF2RB CSKMT CSTF3 CSTPP1 CTPS1 CYBC1 CYP24A1 CYP2D7 CYP4F11 DACH1 DAPK1 DARS2 DCAF13 DDX39B DHX36 DIP2C DIPK1A DKK3 DMRT3 DMTF1 DNAH6 DNAH8 DNASE1L3 DSCAML1 DSP DUOX2 DUSP18 E2F6 EBF4 ECHDC2 ECRG4 EEF1B2 EIF3H EOGT ERC1 ERVW-1 ETV7 EVA1C EWSR1 F8A2 FAF1 FAM120B FAM135A FAM177B FAM9C FBRS FBXO3 FBXO36 FCGR1A FEZ1 FEZ2 FGFR2 FHL2 FIP1L1 FKBP1A FN1 FSD1 FUT2 FXYD6 GAPVD1 GINS3 GJA9 GKN1 GLYATL1 GPR141 GPR34 GPS2 GPSM2 GSPT1 GTSF1 H2AC18 HACE1 HBG2 HDAC9 HELLS HEXD HLA-DRA HNRNPH1 HNRNPK HOXA7 HOXA9 HPCAL4 HPS4 HTR3A HYDIN ICA1L IFT38 IL18BP INO80 ITGA7 JPH4 KANSL1 KCNG1 KCNH2 KCNH7 KCNK17 KIF24 KIR2DS2 KLHL36 KLK7 KPNA5 LAMTOR3 LGALS9B LILRB4 LIMA1 LIPF LMNA LRRC2 LRRC37A LSR LTA LUZP1 MACROD2 MADCAM1 MADD MAGI2 MAP2K3 MAPKBP1 MBNL1 MCTP1 MEST MMP19 MMP8 MOB3C MPI MPP7 MRPL36 MSANTD3 MTAP MTFR2 MUSK MYADM MYB NECAP1 NEK11 NETO1 NME7 NMU NOL8 NPL NR3C1 NR4A1 NRN1L NRP1 NVL NYAP1 OCIAD2 OR52I2 OR9H1 OSBPL9 PAQR6 PARP2 PCDHGA6 PDCD5 PDGFA PGA4 PGA5 PGM3 PHACTR2 PIAS3 PIGN PIGT PILRB PISD PLA2G4B PLAAT2 PLEKHG2 PLEKHG5 PLEKHG7 PLSCR3 POC1B POLI POLR2J2 POM121 PON2 PORCN POU2F1 PPFIA3 PPM1L PPP1R13B PQBP1 PRDM8 PRKD1 PRMT5 PROS1 PRPF31 PRPF38B PRR5-ARHGAP8 PSD PTER PTGFR PTGS1 PTPRN2 PUF60 PXK PYGO2 QTMAN RABEP1 RAP1GDS1 RASGRP4 RAVER2 RBM14-RBM4 RBM39 RBPJ RCBTB1 RELA REPIN1 RFC4 RGPD1 RHAG RIN2 RNASE1 RNF217 ROR1 RPRD1A RPS26 RTN4R SAMD14 SCLY SEC14L1 SEMA3D SEPTIN6 SERAC1 SERPINA10 SERPINH1 SEZ6L SF1 SFRP1 SIPA1L1 SIRT5 SLC16A2 SLC25A10 SLC25A47 SLC41A3 SLC4A5 SLC4A9 SMARCB1 SMARCD3 SMKR1 SMN1 SMN2 SMTNL1 SPAG17 SPART SPATA31A1 SPATA31E1 SPCS1 SPEG SPIB SPIRE1 SREK1 ST8SIA1 STARD8 STOX1 STRC SYBU SYNGR3 SYPL1 TAPBP TARS2 TAS2R14 TBC1D13 TBC1D3H TBCE TCEAL3 TEX14 TGFB1I1 THAP7 THOC1 THSD8 TIMELESS TJP2 TKT TMEM121 TMEM130 TMEM132C TMEM161B TMEM177 TMEM237 TMEM25 TMEM259 TMPRSS11D TMPRSS15 TMSB4X TMT1B TNIP1 TNNI3 TOLLIP TOP6BL TP63 TRAIP TRAPPC13 TREX2 TRIM39 TRIM40 TROAP TRPS1 TSEN2 TSPAN32 TTC39B TTLL7 TUB TUBB2B TUBB3 TULP3 TYMS UBE2A UBR5 UNC45B USP3 USP47 VDAC1 WDR17 WDR20 WDR46 WIPI1 WWOX XKR3 YY1AP1 ZBTB9 ZC3H8 ZMYND11 ZMYND8 ZNF133 ZNF143 ZNF217 ZNF257 ZNF283 ZNF285 ZNF302 ZNF358 ZNF471 ZNF506 ZNF540 ZNF667 ZNF675 ZNF74 ZNF746 ZNF75D ZNF782 ZNF829 ZNF883 ZSCAN29

Column: 41598_2023_34847_MOESM1_ESM.xlsx-india_TBDM-genes
Caption: against site-specific HC participants. The raw data on DEGs are shown in Supplementary File **S1**  Supplementary Information 1
Genes (632): A4GALT ABCB9 ABCC1 ABCC5 ACAD10 ACBD4 ACKR2 ACP7 ADAM33 ADAM9 ADAMTS12 ADAMTS2 ADCY8 ADGRG1 ADGRG4 ADGRG6 ADGRG7 ADH4 ADHFE1 ADSL ALDH6A1 ALK ALKBH6 ALOX5 ALPK1 AMY2A ANKRD22 ANKUB1 ANXA3 AP3D1 APAF1 APBB1 APBB3 APOB APP ARFGAP1 ARHGAP11A ARHGAP11B ARHGEF1 ARHGEF9 ARMCX2 ASIC2 ASPNAT ASXL1 ATG16L1 ATG9A ATP2B1 ATP5MF-PTCD1 ATXN7L2 AURKA AZU1 BAIAP2 BATF2 BCAS4 BCLAF1 BCOR BEND7 BFSP1 BICRA BIN1 BIVM BLTP2 BOLL BPI BRD2 BRD3OS BRSK1 BSCL2 BTN2A1 BZW1 C1QA C1QB C1orf87 C4B_2 CACHD1 CACNA2D2 CACNG6 CAMP CAPN10 CCDC14 CCDC154 CCDC174 CCDC186 CCDC42 CCDC91 CCDC93 CD164 CD177 CD200 CD300A CDH2 CDH20 CDH24 CDIP1 CDK16 CDK20 CDK5R2 CDKN1C CEACAM1 CEACAM6 CEACAM8 CECR2 CENPL CENPV CEP290 CEP68 CEP78 CFAP298-TCP10L CGN CHRNA6 CHTF18 CHURC1-FNTB CLEC2A CLEC4C CLIC1 CLNS1A CNIH3 COG2 COL1A2 COL26A1 COL3A1 COL5A1 COL5A2 COL6A3 COX6C CPPED1 CRACD CRIP2 CRISP3 CTF1 CTSG CYLC2 CYP2A6 DACH1 DARS2 DBNDD1 DCAF13 DCBLD1 DCSTAMP DDAH1 DDI2 DDX24 DDX39B DDX3X DEFA1B DEFA3 DEFA4 DERPC DHDDS DIP2C DIPK1A DMRT3 DNAJC7 DNAL1 DNM2 DOC2B DOCK10 DOCK9 DRC8 DSCAML1 DUOX2 DUSP18 DUSP29 DZIP1 EBF1 EBF4 ECRG4 EEF2K EEIG1 EGR3 EIF2A ELANE ELFN1 EPHB6 EPN2 ERBB2 ERG ERH ERLIN1 ERN2 ERVW-1 ESM1 ESPN ETV7 EXOSC9 F5 F8A2 FAM162B FAM3B FAM9C FAP FBLN2 FBXO11 FCER1A FCGR1A FEZ1 FGF14 FGF17 FGF9 FIP1L1 FJX1 FKBP1A FLAD1 FMR1 FOLR1 FOSB FOXF2 FOXJ1 FOXP1 FRMPD3 FRMPD4 FSIP2 FTO FXYD6 G0S2 GADD45A GAPVD1 GBP5 GBP6 GBX1 GEM GGACT GHRH GJA9 GLOD4 GLS2 GLT8D2 GNL3 GOLGA6C GON4L GPA33 GPANK1 GPHRB GPR141 GPR34 GPR68 GPR87 GPRASP3 GRK4 GSTCD GTF2H2C GTF2H3 GTSF1 H2AC18 HACE1 HBG2 HCN4 HELLS HHLA2 HLA-F HNRNPH1 HPCAL4 HPN HPS4 HS3ST4 HSF4 HSPA1B IFT140 IFT38 IFT56 IFT74 IGSF11 IL17RC IL18BP IL7 INTS2 ITGA3 ITGA7 ITGB4 ITK IVL JPH4 KAT6B KCNA2 KCNH2 KCNH7 KCNQ5 KIF24 KIF3A KIFBP KIRREL1 KLHDC4 KLK7 KPNA5 KREMEN2 KRT23 KRT6B KRT77 KRT80 KRT9 KRTAP12-3 LAIR1 LAMTOR3 LAPTM4B LARGE2 LCN2 LEF1 LEPR LETM2 LIG3 LILRA6 LILRB1 LILRB4 LIPF LIPK LIPM LMNA LMOD1 LNX1 LRP11 LRRC7 LRRN3 LSM14A LTF LUZP1 MADCAM1 MAGED1 MAGED4 MAOB MAPT MBL2 MCTP1 MDC1 MEST MGAM MGAM2 MICB MMP8 MMP9 MOB3C MORC4 MORN4 MPO MPP7 MPZ MRGPRX2 MRPL36 MRPL45 MRPL47 MS4A1 MS4A3 MSH2 MTMR11 MTR MTUS1 MUSK MYADM MYB MYCBPAP MYH1 NADK2 NAGS NALCN NAPSA NCKAP5 NCOR2 NECAP1 NIBAN3 NLRP2 NOG NOL3 NOLC1 NOP2 NPAS2 NPB NPL NR3C1 NR4A1 NRCAM NRP1 OCSTAMP OR10G2 OR2B11 OTUD6B P4HTM PAQR6 PCDHGA12 PCDHGB5 PCOLCE2 PCYT1B PDCD1LG2 PDE9A PDZD2 PELP1 PGAP3 PHKA1 PIAS3 PIEZO2 PIF1 PIGN PIGT PILRB PISD PLA2G4B PNMA8A POLE2 POLH POM121 PON2 PORCN POSTN POU2F1 PPP1R13B PPP1R21 PPP6R3 PPT2 PRDM1 PRDM13 PROS1 PRPF31 PRPF38B PRR20E PRR5-ARHGAP8 PRRT3 PRTN3 PRUNE2 PRY2 PSMB11 PSMD13 PTCD2 PTGFR PTGS1 PTPDC1 PTPN3 PTPRF PTPRN2 PUS3 PYGO2 QTMAN R3HDM2 RABEP1 RABGEF1 RAD51AP1 RAPGEF5 RAPGEF6 RASA4B RASGEF1A RCAN2 RCBTB1 REC8 RECQL4 REG4 RELA REV3L REXO5 RGPD4 RGS3 RGS7 RHAG RIMBP2 RIN2 RIPPLY3 ROBO1 ROCK2 ROR1 ROS1 RPLP0 RPRM RPS26 RRAGD RSL1D1 RSRC1 RTEL1 RTL3 RTN4R RTTN RYK S100B SACK1G SALL2 SAMD14 SCAMP5 SCARA5 SCN8A SEC13 SEC14L1 SEC14L2 SEPTIN4 SEPTIN6 SERAC1 SERF1B SERPING1 SESTD1 SH3GL2 SHC2 SIGLEC12 SIRPB1 SIRT6 SKA3 SLC12A9 SLC25A27 SLC25A36 SLC30A8 SLC35F1 SLC35G3 SLC37A4 SLC41A3 SLC43A3 SLC4A10 SLC4A5 SLC67A1 SLC6A9 SLC7A8 SLC9A6 SMARCA4 SMARCD3 SMN1 SMN2 SMOC1 SMPD4 SMTN SMTNL1 SNRPD2 SOAT2 SPA17 SPIB SPIN3 SPIRE1 SPTAN1 SREK1 ST3GAL6 ST8SIA1 STAMBP STARD8 STMN1 STOX1 SUGCT SULT1A3 SULT1A4 SUSD1 SYNJ1 SYNPO2 SYPL1 SYT5 TAS2R38 TATDN1 TBC1D13 TBC1D3G TBC1D3H TBX3 TCF3 TEAD2 TEDC2 TENT2 TEX14 TFAP4 TGFB1I1 TGFB2 THAP7 THOC1 TIMD4 TIPE3 TKT TLDC2 TMEM130 TMEM132B TMEM132C TMEM161B TMEM25 TMEM259 TMEM37 TMEM8B TMPRSS15 TMSB4X TMT1B TNIK TNIP1 TNRC18 TOB1 TOP6BL TOPAZ1 TP63 TP73 TPD52L2 TPRG1L TRAF3IP2 TRAPPC13 TREX1 TRIM40 TRIT1 TRPM4 TRPM5 TRPV4 TSHZ2 TSPAN11 TUB TYMS UBE2A UBE2V1 UBR5 UCK1 UQCC1 USP17L30 USP3 USP33 USP47 USP6 VARS2 VWA5B2 WDR20 WDR64 WDR74 XKR3 YTHDF3 ZDHHC13 ZFAND1 ZFYVE1 ZMYND15 ZNF154 ZNF229 ZNF268 ZNF285 ZNF3 ZNF302 ZNF329 ZNF415 ZNF419 ZNF461 ZNF485 ZNF530 ZNF568 ZNF655 ZNF667 ZNF701 ZNF714 ZNF74 ZNF746 ZNF75D ZNF80 ZNF829 ZNHIT3 ZSWIM1

Column: 41598_2023_34847_MOESM1_ESM.xlsx-india_DM-genes
Caption: against site-specific HC participants. The raw data on DEGs are shown in Supplementary File **S1**  Supplementary Information 1
Genes (295): ABHD16A ACKR2 ACSS3 ADAM9 ADHFE1 AFDN AGPAT1 AKAP13 ALOX5 ANO3 APBA2 APOL2 APP ARHGEF26 ARMCX2 ATP2B1 ATXN7L2 BAG6 BIN1 BLTP2 BRAF BRD2 BZW1 C1QTNF3 C4B_2 C9orf72 CCDC150 CCDC154 CCDC186 CCDC93 CCRL2 CD244 CDCA7 CDH20 CDIP1 CDK11A CELA2A CERT1 CHD3 CHD4 CHEK2 CLCN6 CNTROB COX6C CRY2 CSF2RB CSKMT CTTNBP2 CXXC4 CYLD DACH1 DAPK1 DARS2 DDAH2 DDX24 DDX39B DESI2 DHDDS DHX16 DHX36 DIAPH3 DIO1 DNAL1 DNM2 DPCD DROSHA DSC1 DST DUOX2 DVL3 EDRF1 EEIG1 EIF3I ELMOD3 EPCAM EPHB6 EPS8 ERN2 EVA1C EXOC3L1 FAF1 FAM43B FCER1A FEZ2 FILIP1L FOXF2 FUT2 GBGT1 GCK GEMIN2 GOSR2 GPANK1 GPR141 GSDME GSTP1 HACE1 HARS1 HID1 HLA-DMA HORMAD1 HOXC12 IFI16 IFITM2 IL1R1 IRAG1 JPH4 KCNA2 KIFC2 KLHL36 LAMTOR5 LANCL1 LAS1L LCORL LDAF1 LEPR LHFPL5 LILRB1 LMNA LMO7 LOXL3 LSR LTB4R2 LUZP1 MADD MAMLD1 MAN2B1 MCM10 MCM4 MDM2 ME3 MFAP5 MICB MPP7 MTRR MTUS1 MYADM MYB MYL7 MYO1B NBEA NGLY1 NIBAN3 NLE1 NMU NOTCH2NLA NPL NR4A1 NRP1 NSD2 NTRK2 OTUD5 P4HTM PCBP4 PHF20 PIEZO2 PIGG PIGT PIGX PLGLB1 PLK1 PMEPA1 POLI PON2 PORCN POU2F1 POU3F3 PPARD PPM1B PPP6R3 PROS1 PRPF38B PRR5-ARHGAP8 PRUNE2 PRY2 PTGFR PTGS1 PTK7 PTPN3 PTPRN2 PUS1 PXN QTMAN RAB31 RAPGEF6 RASGEF1A RAX2 RBM39 RCAN2 RCBTB1 RECQL4 RELN REXO5 RIC3 RIN2 RING1 RLN1 RNF17 RNF38 RNGTT RPS9 RTTN SAMD14 SAP130 SEC14L1 SEC23B SEC61A2 SEL1L3 SEPTIN4 SEPTIN6 SERPINE2 SF1 SFRP1 SHANK3 SIGLEC6 SIRPB1 SKP2 SLC1A3 SLC22A31 SLC2A14 SLC43A3 SLC4A7 SLC4A8 SLC6A9 SLC8A1 SLC8A3 SLC9A6 SMARCA4 SMARCB1 SMARCE1 SMN1 SMN2 SNTG2 SP8 SP9 SPAG17 SPIRE1 SPMAP1 SREK1 SRSF2 ST6GALNAC6 STEAP2 STIL STK26 STRC SUSD1 SYNM SYT5 TBC1D3E TBC1D3G TBC1D3K TBCE TBL3 THOC1 TMEM116 TMEM130 TMEM139 TMSB4X TNF TNIK TNS2 TP73 TREX1 TRIM10 TRIM39 TRIM39-RPP21 TROAP TRPM8 TRPS1 TSEN15 TSEN2 TTLL7 TUB TVP23A TYMS UNC45B USP3 USP33 VARS2 VPS13D WAPL WDR20 WDR25 WDR46 YIF1A ZBP1 ZC3HC1 ZIC5 ZMYND8 ZNF217 ZNF415 ZNF506 ZNF74 ZNF746 ZNF831 ZWINT
